Paper: PMC3556375
Source: Rummagene, which extracts columns of genes from supplementary tables. Genes are given as human symbols even where the study used another organism, and not in the table's order.

Column: v1.xml-Table_1-Unnamed_0
Genes (20): EFEMP1, EFEMP2, EMILIN1, EMILIN2, FBLN1, FBLN2, FBLN5, FBN1, FBN2, FBN3, LOX, LOXL1, LTBP1, LTBP2, LTBP3, LTBP4, MFAP1, MFAP3, MFAP4, VCAN

Column: v1.xml-Table_2-Mutated_Genes
Genes (10): ATP6V0A2, ATP7A, EFEMP2, ELN, FBLN5, GORAB, LTBP4, PYCR1, RIN2, SLC2A10
